Paper: PMC12753766
Gene lists read by software from the paper's tables and supplementary files (Rummagene). Names were converted to human gene symbols, whatever the organism studied; row order is not kept.

Column: 41598_2025_89084_MOESM1_ESM.pdf-4-Gene
Genes (6): CALR COX5B GSK3B PROS1 SDC4 TRIM25
